Paper: PMC5828003
Gene lists read by software from the paper's tables and supplementary files (Rummagene). Names were converted to human gene symbols, whatever the organism studied; row order is not kept.

Column: 13073_2018_522_MOESM1_ESM.docx-1-Gene_symbol
Caption: for nine different tissue types for the pilot phase of the GTEx Project on **1**  Table S1. Randomization results for overlapping SNPs. Table S2. Final germline-regulated genes for LUAD. Table S3. Final germline-regulated genes for LUSC. Table S4. Final germline-regulated genes for SCLC. Table S5. Final germline-regulated genes for GWAS Catalog SNPs. Table S6. Pathway enrichment results for LUAD. Table S7. Pathway enrichment results for LUSC. Table S8. Pathway enrichment results for SCLC. Table S9. Independent locus level analysis for genes uniquely identified in LUAD. Table S10. Independent locus-level analysis for genes uniquely identified in LUSC. Table S11. Independent locus-level analysis for genes uniquely identified in SCLC. Table S12. Independent locus-level analysis for LUAD overlap with LUSC. Table S13. Independent locus-level analysis for LUAD overlap with SCLC. Table S14. Independent locus-level analysis for LUSC overlap with SCLC. Table S15. Independent locus-level analysis for all overlaps. Figure S1. Determination of significance for GTEx multi-tissue eQTLs. Figure S2. Comparison of SNPs from the GWAS for lung cancer. Figure S3. Pipelines used to obtain overlap in the LD expanded and LD trimmed SNPs per lung cancer subtype. Figure S4. Comparison of germline-regulated genes to original report and the GWAS Catalog. Figure S5. PCA of germline genotype data from TCGA in six cancer types. (DOCX 628 kb)
Genes (182): ACOX1, ADAMTS7, AKAP10, ALS2CL, AMIGO3, AMT, ANKRD54, ASAP1, ASXL1, BCL2L1, BRD10, C1QTNF6, CALHM2, CAMKV, CAPZA2, CARS1, CAV1, CAV2, CD38, CDCA3, CDHR4, CDKL1, CEP89, CHI3L2, CHIA, CHMP6, CHRNA5, CLDN23, CLSTN3, COX4I2, CROCC, CTSH, CWC25, DDX31, DEFB116, DEFB121, DEFB124, DMTN, DNAJC13, DUSP15, EFR3A, ELF1, ENDOD1, ETFA, FBF1, FOXO1, GAPDH, GBF1, GGA1, GGA3, GGPS1, GNB3, GPR68, GSDME, GSTO1, HACE1, HIBADH, HM13, HNRNPA2B1, HOXA1, HOXA10, HOXA11, HOXA2, HOXA3, HOXA5, HOXA6, HOXA7, HOXA9, ID1, IDH3A, IFRD2, IMPDH2, INHBA, INKA1, IP6K1, IREB2, ISL2, JAZF1, KBTBD11, KCNA1, KCNA6, KLF7, LAMB2, LGALS1, LGALS9B, LGI3, LIN28B, LLGL2, LPCAT1, LRRC8C, LYAR, MAPK7, MDH2, MLF2, MORF4L1, MRPL38, MST1, MST1R, MYH4, MYH9, NAA16, NCAM1, NECAB3, NEDD4L, NICN1, NID1, NOL4L, NPHP3, NPM2, NT5C2, OSBPL5, PADI2, PADI4, PALM2AKAP2, PCGF6, PEX13, PHLPP1, PHYHIP, PIANP, PIGN, PIP4K2B, PLAGL2, PLPP7, POLR3D, POR, PPM1H, PRKAR1A, PSMA4, PSMD14, RBFOX2, RBM6, RELCH, RGCC, RHBDD2, RNF123, RPL23, SCAPER, SECISBP2L, SFN, SH3PXD2A, SHC4, SKAP2, SLC16A6, SLC2A5, SLC67A1, SLC9A1, SLK, SPDL1, SPMIP4, ST7, STN1, SUFU, TANK, TAX1BP1, TBC1D2B, TES, TGM4, TM9SF4, TMEM184B, TMEM51, TPX2, TRIB2, TRIM65, TSC1, TTLL9, UBA5, UBA7, UGCG, UGT2B4, ULK2, UNC13D, UNK, USP34, WDFY2, WDR6, WIPI1, XPO7, ZCCHC2, ZFYVE28, ZNF175, ZNF266, ZNF384

Column: 13073_2018_522_MOESM1_ESM.docx-2-Gene_symbol
Genes (277): ABHD16A, ACOT1, ACOT2, ACTR1A, ADGRF1, AGER, AHRR, ALCAM, ALDH6A1, ANKHD1, ANO6, ANXA2R, APBB3, APOL6, ARID2, AS3MT, ATP6V1G2, AVEN, AVPR1A, BABAM1, BAG6, BIN3, BORCS7, BRD2, BTRC, C4A, C5, CARD8, CARHSP1, CBLB, CCAR2, CCDC127, CCDC157, CCHCR1, CDK13, CELF2, CEP78, CFB, CHD9, CHRM5, CHRNA5, CLIC1, CLPTM1L, CNNM2, CNTRL, COG7, COL6A3, CORO2A, COX20, CSNK2B, CUEDC2, CYP17A1, DAAM2, DAB2IP, DCAF4, DCAF8, DCAKD, DCTN5, DDX39B, DIAPH1, DIPK1A, DMTN, DNAL1, DOK2, DPEP2, DUSP18, DXO, DYNLT5, E2F3, EARS2, EDEM3, EGR3, EHMT2, EIF4EBP3, EIF4G3, EMC4, EWSR1, EXOC3, EYA4, FAM177A1, FBXW2, FCHSD1, FEZ2, FGF17, FKBPL, FMN1, GAL3ST1, GAS7, GBF1, GGA2, GNAQ, GNPDA1, GPANK1, GPR75-ASB3, GREM1, GSN, GTF2H4, HARS1, HARS2, HAUS8, HDAC3, HEATR4, HFM1, HLA-DMA, HLA-DMB, HLA-DOA, HLA-DOB, HLA-DPA1, HLA-DPB1, HLA-DQA1, HLA-DQA2, HLA-DQB1, HLA-DQB2, HLA-DRA, HLA-DRB1, HLA-DRB5, HMOX1, HSPA1L, HSPD1, HSPE1, IDH3A, IFT20, IK, INA, IREB2, JADE2, KCTD20, KIF1B, KIF22, KIF26B, KSR1, LBH, LCLAT1, LDB1, LDB2, LGI3, LIF, LIN7C, LPCAT1, LY6G5B, MB, MCCD1, MDGA1, METAP2, MICB, MIDEAS, MOB4, MORC2, MOXD1, MS4A6A, MSH5, MTHFSD, MTMR3, MUL1, MYL4, MYO9B, NDUFA2, NELFE, NEU1, NF2, NFATC3, NFKB2, NFKBIA, NFKBIL1, NLRC4, NMT1, NPM2, NSUN2, NT5C2, NUMB, OPN1SW, OSM, PATL1, PCDHA10, PCDHA2, PCDHA4, PCDHA7, PCDHAC1, PCDHB16, PCDHGA5, PCDHGA6, PCDHGA8, PCDHGB4, PCDHGB7, PCDHGC3, PCDHGC5, PDCD11, PDCD6, PDK4, PGBD4, PHYHIP, PIGZ, PIM1, PITX3, PLA2G4C, PLCL1, PLEKHG4B, PLEKHJ1, PMM2, POLR3D, PON1, PON2, PON3, PPIL1, PPT2, PRMT7, PRRC2A, PSEN1, PSMA4, PSMB8, PSMB9, RAD52, RALGAPA1, RBM25, RFTN2, RHBDD3, RHNO1, RNF5, RPRML, RWDD3, SCAF11, SCNN1G, SDHA, SF3A1, SFXN3, SGK1, SH2D4B, SKIC2, SLC12A7, SLC25A17, SLC25A37, SLC35E4, SLC38A2, SLC67A1, SLCO3A1, SLK, SNAP29, SORBS3, SOX9, SPRED1, SRA1, SRD5A1, SRPK1, STAB2, STX3, SUFU, TAP1, TAP2, TBC1D10A, TBC1D2B, TBPL1, TCF7, THOC5, TMCO6, TMEM132A, TMEM186, TOM1, TOX3, TSC1, TSPAN14, UQCR10, USP44, VARS2, VWA7, WBP1L, WDR55, WHR1, XBP1, XPO7, YPEL5, ZBTB35, ZFAND3, ZFP57, ZFYVE1, ZMAT2, ZNF410, ZNRF3

Column: 13073_2018_522_MOESM1_ESM.docx-3-Gene_symbol
Genes (148): ACTN4, ACTRT3, ADHFE1, AKAP13, AMD1, APP, ARFIP2, ARPC5, ATG101, ATG14, ATP6V1E1, BAHD1, BLTP1, BPNT1, C19orf33, C9orf72, CCDC92, CDK19, CDKN3, CEP164, CGRRF1, CHRNA5, CNIH1, CNN3, CRH, CTSF, CYP26A1, DCAF17, DEPTOR, DHRS4, DHRS4L2, DNHD1, DPF1, DPM1, DPP3, DSCC1, DST, EDEM1, EHD2, EIF3K, ELF3, EPRS1, FAM43B, FAM91A1, FBXO27, FER1L6, FNDC3A, GMEB2, GNPDA1, GTPBP1, HLA-A, IDH3A, ILK, INVS, IP6K3, ITPR3, JAG1, KAT8, KCNK6, KRT7, KRT80, LEMD2, LGR6, LIF, LRRC34, MAP3K20, MECOM, METTL6, MGAT3, MGST3, MRPS12, MTMR3, MTSS1, MYBL1, MYL4, MYNN, NAPA, NECAB3, NF2, NFIB, NIN, NLRC4, NMRK1, NOP53, OSCAR, OXSM, PAK4, PCDHGA11, PCDHGA12, PCSK7, PDCD6IP, PLA2G7, PSMA4, PSMD8, PXMP4, RAB3GAP2, RCBTB2, REV3L, RGL1, RNF14, RNF214, RNPEP, RPF2, RPRML, RRP8, RRS1, RSRP1, RUFY3, RUNX3, S100P, SAMD4A, SEC14L4, SELENOW, SIDT2, SIK3, SIPA1L3, SIRT2, SLC25A18, SLC25A27, SLC30A6, SLC44A3, SLC44A5, SLC7A11, SMIM43, SPAST, SPINT2, SPRY1, STRN3, STX17, SYF2, TBC1D2B, TDRD6, TIMM10B, TIPIN, TMCO1, TNIK, TNN, TRIM3, UBE2V1, VPS13A, VXN, WDHD1, WLS, ZDHHC21, ZFP57, ZHX3, ZNF215, ZNF287

Column: 13073_2018_522_MOESM1_ESM.docx-4-Gene_symbol
Genes (5): CHRNA5, CLPTM1L, PSMA4, TP63, ZSCAN29
